Gene lists read by software from the paper's tables and supplementary files (Rummagene). Names were converted to human gene symbols, whatever the organism studied; row order is not kept.

Genes (1153): DIO1, DPP6, AGMO, RORC, EVA1A, GREM2, PTP4A1, SCCPDH, COX4I1, CFH, CXCL2, NT5DC1, ATF5, ASPSCR1, EPB41L4B, POFUT1, COBLL1, PACRG, ATF7IP2, BPHL, IL1RAPL2, GPT, AR, LDLRAD4, PDE11A, DCXR, ZKSCAN1, CPPED1, SULT2A1, RANBP3L, THSD4, AMBP, AKAP6, ACSS2, PDE3B, IQGAP2, SLC13A5, RBFOX1, CYP4F3, FBP1, ZFHX4, ACBD4, CRYZ, AMOTL1, CTNNA2, PHLPP1, CYP4F12, MAOA, TMPRSS2, PANK1, DDAH1, RPL19, AQP9, GRTP1, RPS27A, LARP4, TRIM55, KLHL20, CYP2A7, APOA1, MYO1B, CLU, EEF2, N4BP2L1, RPL34, SREBF2, PPP6R2, BHMT, RIMS1, ASL, MAT1A, GYS2, TNRC6A, GPRC5C, QPRT, ECHS1, PZP, FBXO31, SLC27A2, RETREG1, NFX1, SLC25A33, RPL13, CAPN12, SMIM12, ABHD2, HAO1, TEAD1, HPN, MTHFD2L, GAPDH, BCO2, A1CF, LGR4, CYB5A, PTGFR, RPL10, GPX4, DUSP16, PNN, ABLIM3, VSNL1, ABCA6, THRB, SDC2, RGN, ALAD, SLC28A1, NEK10, ACOX1, C4BPA, PUS10, LONP2, OSBPL6, PECR, TPST1, CEP70, GNMT, MT-ATP6, RPS9, GIPC2, ACADM, DPH6, SPP2, MT2A, SLC22A23, RNF125, EPB41L5, PEMT, GCGR, HGFAC, INSIG1, SHROOM1, CAPN3, UGT2B15, SLC2A9, SLC22A1, PLPPR1, GALNTL6, RPS14, RBP4, ECHDC2, UBB, SCNN1D, GPHN, CTIF, C1R, SLC25A18, SLC2A2, CHP1, CHDH, AGPAT3, TMEM192, UGT2B4, TMEM245, ASB13, NPC1L1, SERPIND1, SCARB1, TMEM150C, HADH, IGF1, FAM20C, CES1, PSD4, PCMT1, SLC6A13, RALGPS2, DIAPH1, PLGLB1, FAM9B, RPL11, EIF2B5, TTC36, SDC4, DLGAP2, ITIH1, KCNT2, TPD52L1, RPL13A, HGD, ADGRG7, GADD45G, NOCT, KMO, PNPLA7, IL6R, PAPSS2, RXRA, DDC, LEPR, ACADSB, BMERB1, ABCA8, IGFBP2, ACAA2, PC, UPB1, PGLYRP2, PCCA, MAOB, CYP8B1, GDA, HAO2, USP38, PCYT2, AADAC, ACSL1, FASN, KCNK5, TMEM176B, TRPM3, CHRNA4, RBKS, PCDH15, TPT1, HEATR4, USH2A, HECTD1, F10, P4HB, DIAPH2, PDIA5, ACOT12, GPR39, PLG, ECI2, VNN1, SLC19A3, PER3, SLC7A2, ARHGEF10L, ALG14, NUPR1, ALDOB, SEPSECS, WDR72, CHD1L, TCEA3, FRY, SLC25A42, ACADL, F9, HADHB, AOPEP, SORL1, TM7SF2, GSDMB, GRAMD1C, ZHX3, HSBP1L1, INHBC, AKR1D1, GPLD1, ANKUB1, ABTB2, RHPN2, ZNHIT1, MPHOSPH9, PTGR1, IL27, GCKR, ITPR2, DCPS, ALDH1A2, SULT1E1, ETNPPL, GNE, PLIN5, IFNLR1, CRPPA, CACNA1D, USP54, SORD, PARP10, NUGGC, APOH, NNMT, HNMT, ZNRF3, WDR59, EHBP1, ADCY1, TTR, HLF, PIK3R1, LRRC28, GPT2, C1RL, MT1G, GCH1, CES3, SELENBP1, CA5A, IGFBP1, HMGB1, TAT, SNTG1, PLEKHA7, DHCR24, DDI2, CYP2D6, HRG, ZNF680, EEF1A1, MMAB, LARP1, AGXT2, CSRNP3, ZRANB3, AFM, RREB1, CLUH, CLYBL, GALNT17, CGNL1, UBA52, ABCG5, GFOD2, ARMH1, ACSM2A, CACNA1A, GBE1, DGAT2, PFKFB1, SDSL, SDC1, PTPRF, CES2, XDH, ATP11C, CFHR3, RAPH1, NT5DC3, AFMID, FOXP2, TGDS, CAT, USP31, SLC1A1, GEN1, SLC66A2, MLXIPL, CADM1, F13B, NGEF, ALPK2, ALB, FYB2, GANC, BCKDHB, FTH1, KCNJ3, PSMA1, MGST1, TST, LARGE1, SCGB2B2, TENM2, PKP2, NR1I3, TSKU, DUSP1, PTPN3, MT1E, DNAJC22, FGL1, ATXN7L1, TMEM143, SYBU, MAP7, ENPEP, PROS1, ABCB4, SLC20A2, MPST, PCK2, TF, CBR4, ERN1, TMEM63B, RPS18, DEPDC5, IRS2, TMOD1, APOB, NBPF12, LNPK, SCAP, DNAH14, NR1I2, DECR1, ALDH1A1, HSD17B4, ZC3H13, ALDH3A2, ZNF91, RPL41, TTC38, CYP2C8, COX6C, FN1, PATJ, RCL1, MYO5B, RPL32, CYP4F2, BRIP1, PGGHG, PNPLA3, SIAH2, CLDN1, CRY2, GLCE, RAB4A, SLC27A5, CNDP1, SUGCT, SLC9B2, FDPS, GARNL3, DPYD, SLC25A30, IYD, ZRANB1, EXPH5, HPD, RPL30, TFDP2, SAT2, OPLAH, ABCC2, SAA1, DDT, MYO16, OGDHL, DAG1, MASP2, ACVR1, HMGCS2, GRB14, CPEB4, KIFC2, UROC1, SIRT5, BAIAP2L1, BKGD, SLC25A20, C8A, TMEM45A, RPS12, ACSM2B, OTULIN, GDPD4, RPL27A, FAM184A, NADK2, AKAP8L, RPS24, AGT, ONECUT1, TBC1D14, NINL, SLCO1B1, CYP2C9, FAH, SLC41A2, SMOC1, KDM8, MTHFD1, MYH14, PDXDC1, SLC47A1, TDO2, GHR, MAPK6, ACAT1, HADHA, CACNA1H, CYP39A1, NBPF15, RPL3, RPL36, CDK14, SLC2A12, TRIM66, MAP3K20, QDPR, MOCOS, TTC6, ATP7B, CHPT1, TNKS, GSTA2, ADH4, ARG1, GK, NBPF10, TSPAN7, ANKRD30BL, LDLR, SLCO2B1, GATM, SCN9A, NAT1, SPRN, LRRFIP1, C19orf12, SERPINF2, EBNA1BP2, DLG2, C1QTNF6, HSD17B7, APOE, GTF2IRD1, FOXO1, SLC22A25, C2orf72, CDA, TENT5A, CYP4A22, ELOVL6, HINT1, SYT7, KNG1, AKR1C2, FGG, GCAT, PGCKA1, KIAA0232, CPB2, HSD17B3, PEBP1, ADH1B, SLC17A1, CYP4A11, GRID2, ECM2, TOM1L1, EHHADH, MET, SHMT1, ESR1, PSD3, ABCB11, SNTB1, ALDH8A1, MORC3, SHANK2, GRHPR, ACADS, ADAMTS17, SORCS2, RDH16, TMEM220, CCDC158, NUP210, FDFT1, PLPP3, CDH23, SRD5A1, CCDC57, GRAMD2B, ABCC9, RTTN, GC, MPC2, TLCD4-RWDD3, PFKL, SLCO5A1, CHST9, MTSS1, PHAF1, AGXT, MFSD2A, PCK1, APOO, GNAO1, MICU1, MME, PGM1, SLC16A2, CPS1, PGRMC1, ACO1, PIPOX, TMPRSS6, KCND3, ARHGAP32, SLC15A1, GCNT2, SLC6A1, PPM1L, PRKAB2, ACOT13, SLC19A2, IMPA1, WWOX, ATOSA, IDO2, PLIN2, CDH1, ANO1, ESPN, MST1, R3HDM2, PROZ, SFXN1, SELENOP, HABP2, KDM4B, MT-CO3, ACMSD, ADK, AK4, GABARAPL1, C5, REPS2, MBNL2, SERPINF1, GSTA1, DCDC1, EYS, GSTZ1, MT1H, TUT7, F5, KLB, LDHB, LTBP1, NIT2, NRG1, FAM20A, ZIC1, AASS, MTTP, GAMT, SLC39A5, CP, D2HGDH, ORM2, RHOBTB3, SLC30A10, FANCC, CYP2C19, TLE1, GOT1, SLC43A1, TTPA, ACTR3C, MDN1, SLC22A7, LURAP1L, MAP3K13, RPL28, ERP29, PON1, AOX1, F2, CLMN, EFHD1, GLYAT, OAT, NCAM2, PRG4, ULK1, ID2, MSRA, SLC39A11, ALDH2, SCP2, EPS8L2, F7, GREB1L, CMBL, PPARA, SORBS2, HMGCL, SERPINA1, SLC22A10, PEPD, ACACB, CMYA5, ETFB, SYT17, NR6A1, GFRA1, G6PC1, PTPRD, ASCC1, C8B, HIBADH, H6PD, DAB1, ONECUT2, SPATA6L, NDUFAF6, ADGRV1, MREG, LARP1B, ST3GAL6, EGFR, ADHFE1, BDH1, PALMD, HSD11B1, TOB2, IL1RAP, KLF12, IL17RC, SLC25A25, CPT1A, NOS1AP, MLPH, PRODH2, AGL, ATRN, SMIM14, CEP43, ATAD2, ABCG8, AHSG, C6, GLUD1, TAFA2, ZFHX3, ACOX2, TFR2, FAHD2A, CECR2, ALDH6A1, DGKB, GLS2, CUX2, DPYS, SHROOM3, SCML1, SIK2, VSIG10, DPF3, MAP3K5, MSMO1, GYG2, MPC1, PPP1R1C, OAF, HLCS, TPI1, ARHGEF28, SLC23A2, RABEPK, RPS16, RNF152, PBLD, NUDT7, LPIN2, FTCD, MT-CO1, ACAA1, UGT2B10, AKR1C3, PPP2R1B, NTN1, RPL37A, PITPNM2, L2HGDH, TEF, FUOM, RPS19, UAP1, AIG1, RANBP10, SERPINA6, DCC, APOC1, CHN2, FTL, MT1X, HAPLN4, RARRES2, CCS, EXOC3L4, APBA1, FST, SPTLC3, SESN2, SFXN5, FMO5, CNTNAP2, KLKB1, STAP2, CLSTN3, TBL1X, APLP2, LMO7, ENTPD5, MYO1E, LECT2, CYP2A6, CFI, CYP2B6, TANGO6, CNTN3, NAV2, ZNF385D, FAAH, COL18A1, SELENOO, KCNN2, ACSM5, PPARGC1A, APOA2, LHPP, UGP2, RPS23, PALM3, HNF4G, RORA, SOD1, NCKAP5, IGFBP4, SARDH, SH3RF2, ABAT, DCAF6, GAS2, APCS, CTH, SLC25A13, FMO3, ADGRA3, BLNK, SULT1A1, RPL35, XBP1, SHLD2, POR, DBI, SGK2, MACROD1, MICAL3, SAA4, PROSER2, ALDH5A1, HSD17B6, NFIC, SLC17A4, MSH3, FGGY, HDAC6, CYP2J2, DSP, SYT9, CDC14B, ENPP1, ZER1, ACSS3, SLC22A9, SEC16B, GLDC, DYNC2I2, PLA2G12B, ZNF444, GPC6, MRPL23, SCARB2, RAD54L2, IVD, CYP3A43, PROC, ERGIC1, PHF8, HPGD, MAST4, COBL, SLC39A14, CFB, KLC4, SHTN1, EYA2, VAV2, KATNAL2, HSD17B13, PID1, SHPK, UQCRQ, HPR, RIDA, AKR1C4, HPX, PDE4DIP, EPHX2, GCDH, LRRTM4, PLEKHA6, C1S, HAGH, EDF1, L3MBTL4, HSD17B2, KHK, NAXD, NREP, ATP2B2, CRADD, ITIH3, KLF15, CNTN5, ADGRG6, CDHR3, F11, MACROD2, C3, CRLS1, MT1F, BBOX1, TMEM176A, RAB26, RPS8, SERPINC1, PGPEP1, CTSZ, SMARCA1, FPGS, CDHR5, PEX14, CDH12, ASGR2, LRP1B, SCN8A, AMDHD1, ALDH7A1, MT-CO2, FBXW5, ADI1, APOA5, HMGCS1, FRK, ABCD3, TENT4A, NOL4, ACADVL, FGA, ZBTB20, ETFDH, SMCO4, LIMD1, SH3BP4, CDO1, CLPTM1L, CTNNA3, RPS15, ANGPTL4, LRP6, CLDN14, SPAG1, MVD, KYAT1, APOC3, A1BG, RUNDC3B, DMGDH, ETNK2, FRRS1, SS18L1, ASS1, CNTLN, XKR9, ABLIM1, VWA8, SLC25A47, PSAT1, PROX1, ORM1, GLT1D1, TPRG1, ABCA1, DUSP10, ATP5F1E, CCDC73, ACACA, GRM8, NSUN6, FGB, IDH1, ZFAND5, RBFOX2, LSS, BCHE, XYLB, MOGAT1, GOT2, F12, HYDIN, SETBP1, ADH6, CYP3A5, TTC39C, SH3PXD2A, SLC10A1, NIPSNAP1, PHYH, REPS1, SLC1A2, ANGPTL3, ASGR1, RPH3AL, LPA, ZNF281, GLYCTK, AZGP1, ELL2, EMP2, CNTNAP5, CYFIP2, CLDN12, FMO4, ARK2C, CCDC125, LEAP2, NDUFV1, KYNU, NAPRT, UGT2B7, SLC38A4, ALDH1L1, MOGAT2, ITIH2, POU6F2, ANKRD24, TMEM131L, OSBPL9, HNF4A, TENM1, NDRG2, ETFA, LIPG, MYLK, ADH1A, DNAH6, SDS, TRABD2B, CTPS1, CYP3A4, CXADR, CEP164, CALCB, ASPG, ELOVL2, KIAA1191, CFHR2, OSGIN1, IQCJ-SCHIP1, MGMT, GALM, ACSL5, GPC5, DHTKD1, CDK10, GATD3, MYOM1, ABCC6, PCSK6, LIPC, PRDX6, CYP27A1, FABP1, ERBB3, C8G, PAH, SERPING1, SOX5, ASIC2, ZNF385B, RAD23B, MT-ND4, RBM25, STEAP3, SLC25A15, WDPCP, OSBPL11, TOR1AIP2, TSHZ2, ABCC3, PPP1R3B, TMEM87A, SEC24B, NOTCH2, CNGA1, GPAM, ATOH8, EPHX1, ADCY10, FAAH2, CDK3, PLXNB1, BAAT, ADRA1A, NSMF, FAXDC2, ABCA5, ASTN2, SCG5, RPL8, ERRFI1, TMT1A, C4BPB, ATOX1, SNRNP70, TM7SF3, ACSF2, PRKAG2, SVIL, ERBB2, HAL, HOMER2, HEBP2, GLYATL1, ANKS1B, NEU4, HAMP, FTCDNL1, PIK3C2G, GJB1, TOB1, FETUB, AKR1C8, HFM1, EBP, STPG2, SLC22A3, UPP2, HAAO, RPS29, ATP5PF, HSDL2, CRYL1, CYP2E1, OPTN, APMAP, FBXO17, C9, ARHGEF26, RAB17, XRCC5, VKORC1L1, DOK6, SCD, TACC2, BHMT2, SH2D4A, MLIP, TIAM1
Column: Table_1.xlsx-Table_S4-Supplementary_Table_S4_Human_hepatocyte_markers_identified_by_snRNA-seq_GSE192742
Caption: Click here for additional data file

Genes (94): SLC22A1, MFSD2A, AQP9, PCK1, RGN, SERPINC1, GAS2, POR, ALDOB, ACSS3, F5, SLC25A42, C9, PON1, GOT1, AGXT, FOXP2, SORD, HLF, PDE4DIP, KHK, AHSG, HAL, SDS, EPHX2, PPP2R1B, SERPINF1, F10, PDE3B, F7, SLC6A13, PFKFB1, F2, PPARA, ASPG, ELL2, TAT, UGT2B10, ACOT12, ATRN, ITIH1, IRS2, LHPP, CYP27A1, GLT1D1, PCSK6, PLIN2, ITIH3, GRB14, PNPLA7, KYNU, CYP2E1, PECR, IDO2, SDC2, C6, SDC1, SGK2, FBP1, PDIA5, MAOB, ABCB4, PANK1, ASGR2, ASL, ASS1, ABCC2, FGA, FGG, SERPINF2, HMGCS2, HSD17B13, CGNL1, SLC30A10, C8A, ALB, ITIH2, UROC1, PLG, AFM, GYS2, ABCG8, COBL, GLDC, ENTPD5, SLC19A2, HSD17B6, ALDH1L1, C8B, FTCD, ACSF2, ALDH3A2, DCAF6, QDPR
Column: Table_1.xlsx-Table_S5-Unnamed_1
Caption: Click here for additional data file

Genes (2492): MFSD6L, SLCO4A1, OLR1, PALM3, DGAT2, CHRFAM7A, PLGLB2, FAM81B, SAGE1, PYGO1, ABHD6, GGH, MYCL, FAM107A, PDGFRL, SLC7A7, NUGGC, PROK1, UTY, CA7, NOVA1, ACAN, SP8, IBSP, MPP3, CCNJ, SCIN, PITX3, PEBP1, FGF9, CACNB1, SEMG1, APOC2, AURKB, MCM10, TFR2, GSTA1, H2BC18, ACAA2, DPF1, APLP1, TRIM47, STK33, PLPPR3, TRH, CXorf66, SYT13, C4A, CCDC170, LEFTY2, AQP7, SACK1E, SLC4A3, HLF, KIAA1549, AJM1, LYPD6B, ENTHD1, FGGY, TMEM220, AZGP1, NBPF4, GLOD5, HAO2, TRIM59, OR10J5, LIN28A, MARCKS, ADAMTS14, UGT2B7, HAPLN3, ACAA1, DAPL1, KISS1R, PITX2, PLK1, ANKRD29, SOX21, SLC7A11, CLCNKB, HGFAC, STRA6, FREM1, CCL20, GRIN1, GLIS2, FAM163A, MST1R, ALDH4A1, GGN, GAS2, GGT6, APOC4, HOXC9, SERPINF2, WDR54, CDHR4, SALL2, PTGES, ECHS1, MTTP, FXYD2, ACTN3, WFDC13, CDX2, EPHA10, RAB3D, SCEL, ADHFE1, GRIN2A, TMEM44, SH2D5, TMPRSS3, TNNT2, RGS7, EGLN3, CYP4F3, KLK10, NHLH2, SERPINC1, PNMA6A, JSRP1, TMEM132A, ENTPD3, MAGEA4, ENPP7, CFAP45, FADS6, CRABP2, CREG2, CDCA5, FBLIM1, PPP1R14D, MMP9, CIP2A, RFX4, AMPD3, ORM1, CBS, ASIC4, PLD5, COL10A1, CMBL, SPATA17, GADD45G, CMTM3, PLXDC1, ACOX2, TM4SF19, SRRM4, F10, SLC36A2, SH3BP1, SLC5A1, ADH1B, SALL1, KLRC2, ZBED2, MAB21L1, BACE2, MTFR2, MYBL2, HOXB13, SERPIND1, WDR72, CHI3L1, SCN4A, RGS20, SULT2A1, PTP4A3, C2orf15, SSTR3, PRB3, CLMB, ZNF660, SUGCT, RHOV, AS3MT, THRSP, PLEKHB1, FOXP2, TRPV5, OCA2, CYP3A4, PITX1, DNMT3L, ADH6, GTSE1, DMP1, HOPX, DEFB132, SERPINB5, TRNP1, LONRF2, CNFN, ALB, AMBP, CRIPTO, SLC22A10, FZD10, SLC22A12, TRPM2, LY6H, SCP2, B4GALNT4, CFB, PLA2G12B, USH2A, POU2AF3, RBP5, BMPR1B, TRAM1L1, MASP1, GIPR, SCRN1, AKR1C4, MPPED1, FGG, CXCL8, ANXA13, GAL3ST1, HAP1, DNAAF4, HOXC8, ALOX12B, G6PC2, ALDH7A1, SLITRK4, POU2AF2, GJB7, UGT1A6, PMEPA1, SLC51A, UBASH3B, HOXA13, TAX1BP3, HRK, TMEM190, ACOT11, SLC6A15, ABR, TTC39C, NFE2L3, CDC25A, AMDHD1, S100P, XPNPEP2, CAMKV, VSIG1, OR11A1, EMILIN2, TENT5B, RGN, KRT4, C1S, UNC13A, EPHX1, TMEM158, PHYH, SHCBP1, MIOX, MUC2, SSTR1, CFAP300, RIMBP3C, TMEM163, CALCR, WTIP, IGDCC4, SYT5, RDH5, DMRTA1, MTHFD1L, TLX1, TM6SF2, CYP4F2, NIPAL4, CYP4Z1, ALAS1, HDAC9, EVPL, H1-5, OTP, NICOL1, SULT1C2, BIRC5, PBLD, PLAUR, REEP6, GHR, FAM131C, ORM2, F5, ZDBF2, CLEC18C, CEACAM5, SLN, FMO3, ADGRG7, TAFA5, CIDEB, KRT17, GPR63, DSC3, TPBG, MLLT3, TDRD5, FUT8, ZNF296, GOLGA7B, TKTL1, RIPPLY1, TXNDC2, TBX10, KSR2, RAB17, GSTP1, PPP2R2C, FSCN2, GOLGA6C, SEMA3C, ITIH5, KCNG1, LARP6, NALF2, TTC36, POM121L2, CCNJL, VEPH1, ARG1, PLEKHG4, SLC9B2, NT5DC2, NFE2, SIX3, SINHCAF, TMEM176A, HAGHL, ACADSB, GC, PPP4R4, ECHDC3, KNG1, VWDE, PCDH20, RENBP, MUC12, TGFA, ACRV1, APOE, ASGR1, MAP9, FOXQ1, TEKT2, SCN3B, MAT1A, CCL26, IGSF5, OTC, KRT36, ITIH6, ZNF532, PLCH1, RAB27B, DUOX2, GLTPD2, AVPR1B, GPR156, TBX5, TRIM17, KCNF1, AMH, DEPDC7, EHHADH, LRRN1, PLPPR1, SLCO1B1, CDK5R2, CPB2, FOXJ1, RTKN2, ST3GAL6, SLC38A1, CKM, SYBU, GPD1, ODAD1, ALDH3B1, PKHD1, HMGCS2, C8G, KLKB1, NRXN3, SPATA21, LRFN4, TM4SF5, FBP1, DUOXA1, GALNT15, PCDHB9, KLK6, LIMK1, PPFIA4, ITGB8, PHYHD1, HOXB6, CYP2J2, SOHLH1, PIANP, CAPN9, GRIK4, ARL14, ACSM5, KCNK2, ANXA10, PLK4, KLHL35, CR2, FOXG1, GFRA3, ZNF280B, DIO1, FAXDC2, RNF39, TF, ABCB4, TMSB10, SLC1A2, ITPR3, EYA1, CHAF1B, H2AC14, AR, DDR1, CNGB1, OLFM4, STX1A, CAGE1, UBE2C, ODAD2, ZNF714, HS6ST2, PGM2L1, ROPN1B, TENM4, TFAP2E, PRAP1, HASPIN, CDCP1, FCRL4, OBSCN, ZNF488, KRTAP5-6, TGFB1, EN1, KCND2, H1-3, SCGB2A1, CCDC78, KIF20A, PTCHD4, PF4V1, CD300LG, GPR27, PRDM13, KLB, PDE4A, C1orf116, HPDL, CLIC6, TPX2, ASB4, CLCNKA, DCLK3, CATSPERB, SEL1L3, UTS2, ITIH3, UPK3A, RAB34, CRYL1, GOLGA6B, CCDC190, SEC14L2, GRM1, SLC35F1, IER5L, CD207, MCHR1, PIWIL4, MLF1, OR12D2, PKLR, CCL14, SLC13A5, DQX1, ADAM32, CMTM4, RTL4, PSORS1C1, SALL4, SYT16, PDK4, GALNT12, TMC4, CD302, CLSTN1, DCDC1, GJA3, TMCC2, MACIR, QSOX1, ABCC9, HAO1, BEND6, CRYM, MAGED4, SLC26A1, KCNQ3, KLF15, SERPINB3, TTPA, AKR1B10, NUDT6, UBE2U, LPCAT4, CREB3L3, ACER1, SVOPL, HOMER2, AK5, CDH3, TAT, NPTX1, SERPINH1, KRT20, SHD, PAK5, AP3B2, GINS1, PLD4, POF1B, FTCD, FNDC11, F12, SLC22A16, CD164L2, TMEM125, HOXB8, HCN4, RAP1GAP2, BLMH, ADGRF4, XYLB, SLC6A11, CYP4F11, SKIDA1, HID1, TULP1, RBP7, CEBPE, PMAIP1, BIRC7, TSPAN19, FYB2, GPC4, WNK2, MMD, FAM184A, HES2, SFRP5, ITGA2B, SFTPA2, TECTB, SPTSSB, PAEP, TFAP2A, SPMIP4, NPTX2, TTC38, KLK13, PLA2G10, RHOF, SLC2A2, NKX2-5, CPS1, SLC38A4, NPAS1, FCGBP, UGT2B10, CGNL1, TRPC7, DZIP1L, EFHC2, ANGPTL5, EIF1AY, S100A4, KIAA0319, NKX2-8, PRAMEF10, DLGAP1, GSTM1, SLC4A5, EPB41L4B, GPRC6A, MT1A, ABCG2, SPATC1L, GPRIN2, IYD, LIN28B, SLC47A1, HES7, CCL16, HMGCL, PYCR1, LCN12, SLC9C1, ITM2C, CHD3, TNS4, B3GNT8, COXFA4L3, PFKFB3, UCP1, TMEM100, RAD51, TMEM65, CUX2, TICRR, ZNF385B, ZFY, PON1, GJB6, ATP6V1B1, EPHA5, PADI2, HJV, IGFBP2, CLSPN, SLC34A3, HOXA6, MKI67, ALDH5A1, PFN2, KCTD19, FGL1, NRIP3, NKAIN4, F2, MFAP3L, KCP, EREG, VANGL2, SPINT2, PFN3, FAXC, KRT79, MTARC2, TNMD, LRRC66, CDCA8, CRB2, TMEM150C, ITGB6, ZDHHC19, MYO16, CCDC160, CRIP3, SLC7A9, STARD5, HAGH, KRT14, KIF18A, ETNPPL, CYB5A, MFAP2, AGTR1, NTMT2, CCNB1, FZD2, FMO5, DKK4, CENPE, CHST6, VEGFB, NEURL3, IGFL1, IGF2BP2, TMED3, PIP, BDH1, CCKBR, PRPH, HS3ST5, NCS1, PKM, LCN1, SPAG17, DDN, SULT1A2, SLC22A9, TMEM72, S100A6, GAS2L3, DNM1, SLC24A5, CCDC74B, ACOT6, ELOVL3, ZP1, DDC, CSF2, KCNH2, PRR18, KLC3, CD14, PCP4L1, AKR1C8, UAP1L1, PTK7, CYBA, GPR84, DNAI3, NRSN2, SPINK1, ATP6V0A4, KRT15, SLFN13, CIMIP2C, CGB7, SHISA2, QDPR, RCC2, CYP8B1, GAGE2B, CA9, FCN2, PAX9, NBEAL2, BCL11A, OSGIN1, GRP, TPPP2, TREM1, ZIC5, CYP2A6, AKR1C1, CDH23, IGFL2, SMOX, PLAAT5, PIMREG, GABRB1, KRTAP1-1, RMDN2, RASGEF1A, GPR88, C8A, TDRD12, OR2H2, DMRTA2, RAMP1, PTPRS, MSX2, SPEF1, SPP2, ADI1, SAA4, PRODH2, ACSM2B, PAFAH1B3, SLCO1A2, SNTG1, RARRES2, INSM1, HLA-DQB2, GRM5, TUBB8, SLC6A14, NYX, ASNS, HES4, BPIFA2, KLK11, FBN2, CYP3A5, ZNF648, ILDR1, COL9A2, ACP7, KCNG3, NETO2, C3, SEMA3E, GLP1R, TINCR, CHST10, BPHL, S100A5, GAMT, ADH4, ZNF560, VGF, ESYT3, ADGRG1, GPR161, BARX2, SLC4A11, EHF, SHBG, ALDH1L1, TMC5, APOH, ETV4, CT45A5, HOXC4, SULT1E1, ACSS1, GRM3, RUMY2, VAMP7, C1QL4, ADAP1, CES2, TMEM51, SPATA46, AARD, CYP3A43, SPATA31C1, DLX5, PCDHB10, PTPRR, ZNF630, SLC46A3, CEP55, TFF1, DMKN, PRSS21, TMEM145, TANC2, C1QTNF8, ABCA12, B3GALT5, METRNL, LPAR2, ROBO2, GRM4, FXYD3, ELF4, AUNIP, POTEF, DAND5, IL12A, IRX2, DHTKD1, QRFP, RTL1, KIF15, ASPDH, GOLT1A, SLC35F3, FER1L6, EXPH5, BNIP5, RNF144A, GATM, FOLR1, TRIM72, REPS2, ECM2, SLC39A5, SLCO5A1, FAM216B, ERICH3, MDFI, ERP27, PRAME, TMEM61, DLX6, EPHB3, IL1A, IGSF11, AKR1C2, TTLL6, KCNMB4, SCTR, LRRIQ1, ABCB11, BRDT, IGFBP1, DCDC2, LMO1, FABP5, CCL25, FAM24B, CSF3R, LHFPL3, TGFB2, IAPP, RHPN1, PECR, CER1, HPD, ADH1A, EIF5A2, ADCY2, GXYLT2, H2BC9, TMSB15A, SLC6A3, TERB2, NRSN1, HRCT1, PSORS1C2, B3GALNT1, CYP11A1, SEMA3A, TRPC1, ACY1, NTNG2, SLC17A2, PFKM, LMTK1, NXPH4, NR0B1, ZG16, CKMT1B, BHMT2, OXCT1, SPATA12, ABCC1, MGAM, UTF1, ROR1, CYP7B1, UNC13C, CPN2, DDX3Y, ESRP1, CT55, IGSF1, GAGE12D, PNPO, ZPLD1, PROM1, TNFSF15, DMBT1, SNCB, IL27, SLC16A3, PFKFB4, STK39, SERPING1, ACOXL, GARIN5B, GPAM, ZC2HC1A, ARFGEF3, ANLN, SLC22A15, OR13A1, BICDL2, ALAD, SCUBE3, ELAVL4, NECTIN4, ATP6V0D2, RETN, GLDN, FRMD7, GAD1, NR1H4, TRIM63, TUBB3, HSD17B13, TRIP13, FOXD4L1, EYA4, PIF1, RASSF10, DPYSL4, SLC12A1, PRSS35, OBP2A, LGALS12, PRRX2, FDCSP, TRIM6, RAB19, STX1B, ADAM22, KLHL38, KIF18B, HOXB5, SAMD13, ZBBX, RORA, CBARP, NTN1, ATP8A2, RCL1, FANK1, AACS, RASSF9, KLHL30, ZNF880, CBLN2, AADAC, H2AC4, LMX1B, SLC45A4, PLEKHG4B, PLXNB3, VWA2, C8B, CDKN1C, ELOVL4, ADAMTS3, HOXC13, ZNF365, FXYD1, CCDC152, SLC25A42, CYP2C8, PRR19, SPP1, B4GALNT2, UGT1A7, ACSS3, PON3, ASTL, FGF21, SFN, CA14, HTRA3, ZMYND12, FGFBP1, IMPDH1, KCTD8, ALDH2, PLEKHH2, ZMAT4, EXTL1, TMT1A, DBH, FAM171A2, TREH, CXCL5, IL31RA, HSPB9, CHIT1, KCNV1, ANO9, PPM1H, RANBP3L, FZD7, RBKS, TLCD3A, MYLK2, RXRG, SPRR1A, FMO4, CRYGN, ADAM8, TNFRSF21, FZD1, SMOC1, MYRIP, PEMT, CPA2, CFAP57, GDPD4, ZNF711, S100B, ULBP1, CNTN1, ADGB, FOXL2, UPK1A, LDHD, HBQ1, SPOCK1, FOXL1, GPRC5D, MAOB, LAMP5, LPCAT1, PLP2, CILP2, SLC16A13, GAGE2A, INSIG1, ITGA2, C2orf81, KIF4A, PODXL2, GLYATL1, CCDC169, VAX2, POU3F2, VSIG8, SPACA4, ABAT, BPIFB1, KRT6B, OAF, MROH2B, CCR3, GBX2, STX3, RPL39L, SCUBE1, RLN2, MMP10, NECAB2, OVOL1, SOX11, CALML3, CRABP1, CYP26B1, LY6G6C, LETM2, ST8SIA2, FFAR2, RAB42, GABRA2, HAPLN1, PGBDF, RIDA, KRT13, PLCD3, LEP, CHPT1, STK32C, LYNX1, MAPK13, PROC, AGXT, LCN15, CKMT1A, DIRAS2, ACE2, HPX, SLC16A6, SERPINB7, CUZD1, LIPC, BRS3, MIXL1, GPHA2, SSBP2, ADGRB2, MICU3, UBE2QL1, INSL4, ADCY10, MAS1L, UCHL1, PNMA8A, DUSP4, HEPACAM, S100A3, MMP8, ACOT4, CHST4, SLC6A8, STBD1, VN1R5, LEAP2, GPC2, CYP2A7, CLIP2, KCNJ16, ACTBL2, SLC22A3, LRRC36, VWA5B2, OSBPL3, PASD1, MYEF2, ARHGEF2, TMEM130, HAPLN4, SERPINE2, MINAR1, ORAI2, SPHK1, CTSV, MISP, FAAH, PAGE4, F8, CYP2B6, S100A11, PPP1R1B, HELLS, DPP10, PLAGL1, DRC11, CA11, CMTM7, MLXIPL, SLC34A1, KRTDAP, SLC23A1, RIMS4, MACC1, SLC6A17, RTP3, MIA2, SELENBP1, NYAP2, SERPINB2, LRRC2, PPP1R14C, CT83, DLG3, ELAPOR1, CPEB1, FBXW10, APCS, GALNT3, FOXD4, FAH, NLRP11, CCDC177, ADAM28, TNNI3, SPIB, CFHR1, LHX8, CHD5, HAVCR1, GSTA2, AGMAT, SLC25A18, RNF182, NPPB, CRYAA, CCDC74A, RGS13, CDH6, ELAVL3, STK32A, TNC, QPCT, FOXM1, CYP2A13, TESC, FAM117B, CADM1, ZFP42, PEX11G, NRCAM, DKK1, CYP2E1, CIMIP5, NSUN7, FOXF2, ANKRD7, DLX3, CXCL3, GPX8, TSKU, PCK2, HSD17B8, CEACAM7, EPS8L1, ASPHD1, GREM2, CLDN10, SLC2A12, TTLL9, SEC16B, TROAP, ATOH8, SLC28A3, APOC1, ABCA3, SHOX2, ACSM1, C1orf105, GBP7, ENPP5, ATP2C2, HORMAD2, MUC17, MTNR1B, LYPD6, ARHGEF38, FA2H, PAPPA2, FGA, DEPDC1, NIBAN2, LINGO4, TPRG1, GOLGA6A, PURG, UGT2B15, LY6K, CHCT1, SACK1F, TACR2, FUT4, SMPDL3B, SEC14L3, CD177, E2F2, IL20RA, C10orf105, APCDD1, CNGA3, NDST4, MSLN, MYBPHL, CTH, CDKL2, NRG3, NBL1, STYK1, GRHL2, KPRP, MAPK15, TKFC, KLF9, PKMYT1, PRL, OGDHL, LGALS2, CDCA2, GDF1, PDCD1, TEX19, LHFPL5, CENPF, STPG3, SLC17A4, CFAP65, CPED1, TLL2, OTX1, AKR1D1, TMEM52B, CCDC136, MTHFD1, SRC, COL16A1, IGFBPL1, CTHRC1, TMPRSS7, PNPLA1, EXD1, IER3, BUB1, SKA1, IGF1R, GALNT7, RGS22, LHX3, XRCC2, NCK2, KCNV2, FUOM, CDCA7, ALDOA, SORCS1, ETNK2, GPR87, ABCC2, LPAR3, GAGE8, SAA2, SYNGR3, ZNF280A, FANCB, PRSS16, BHMT, KLK8, AIRE, HOXD11, ENO2, HCN1, TMEM82, HYAL4, KIF3C, SOD1, TMEM207, CBLN1, GOLGA6D, CTAGE1, MUC1, RIMBP3, TET1, SLC25A24, C6, EPCAM, CCNE1, FUT9, OASL, ELAPOR2, RBBP8NL, SLC35E4, TRPC5, PGRMC1, ADH1C, DUSP15, KLF5, BEST3, FOXN1, HOXC6, UBXN10, DMD, KRT80, ACOT1, EGR4, MMP12, CPN1, TLCD5, FCAMR, PRKG2, EVPLL, BMP7, CFAP251, TOR4A, BNC1, ATP10B, BRSK1, ALOXE3, ABCG8, GALP, COXFA4L2, PDP1, CPXM1, LHX1, SLC11A1, HR, LOX, KIF2C, GP2, LYPD1, HOXA7, AQP11, XAGE3, ABCA8, C4BPA, ADRA1A, CEP126, PTGR1, ZNF93, SSTR5, KRT6A, RAVER2, SOWAHB, FHDC1, MORN3, HOXB9, F9, PDX1, HYAL1, BCAT1, POR, VSNL1, SFRP2, ABCC11, BCAS1, ZNF215, DSCAML1, AICDA, CLDN14, F7, SRRM3, CERCAM, PRIMA1, PLIN5, ZG16B, GPX3, LHB, ACSM3, SLC38A5, GAD2, LGALS14, B4GALNT3, SMIM43, CMKLR2, C5orf46, HPSE2, KCNB1, PTGS1, ARMC9, KRTAP4-1, MRGPRX3, GNMT, SOWAHD, HPCAL4, MMP11, MCEMP1, APOC3, KRT78, CLDN15, CLDN4, CES3, SLC25A15, MME, BOK, IGSF3, SC5D, ACY3, PGLYRP3, C12orf75, KHDC1L, GAGE4, CHGB, PFKFB1, COL22A1, TACC3, PCDHB2, MX2, MYLIP, CRLF1, ALDH8A1, ART5, ZNF70, GPR146, NLRP6, NOTUM, AKR7A3, LEMD1, KLF14, AGR3, AQP9, FABP1, BAIAP2L2, GAS2L2, SACK1B, CD1A, TMEM151A, DAGLA, ITGA3, C4BPB, ITLN2, SBSN, IQGAP2, CYP1A2, NDP, GPR160, CHAD, TRPM8, PRSS12, FNDC5, KDM5D, HEPACAM2, PSAPL1, GCSAM, SRD5A1, MAGED4B, ANKRD30A, ZNF827, YBX3, G6PC1, CFAP96, COL11A1, FAM20A, MAOA, DPYS, DRC10, KIF11, ULBP3, ACSF2, SLC38A3, COL8A2, PCK1, GPLD1, HOXC11, DLX1, SHMT1, GCDH, CEACAM3, SPRED3, CNDP1, VCAN, SFXN3, ADAMDEC1, SV2A, TRIM55, DNER, LDOC1, MMP13, NFIA, DCXR, ACTL8, LGSN, DLGAP5, SLC35F2, DISP3, KCNK15, ELOVL2, B3GNT4, SLC75A1, MYO3A, SOX9, HMX2, GCKR, RAD54L, AIG1, RNF17, CDH9, HRG, RAET1L, SCCPDH, ATP1A3, FETUB, TNFRSF18, KRT16, CPNE4, RPRM, FABP6, RADIL, EPHA6, AQP8, RAP1GAP, SLC6A6, MARVELD1, CCDC185, TST, CDC20B, C19orf33, ISM2, RGS2, FAM153A, EPHB6, CDR2L, USH1C, AKR7L, CTNND2, ADAM9, TLCD4, KLHDC8A, TNFAIP6, NR1I2, BTNL9, ZNF239, C18orf54, DZIP1, MBOAT4, RBP4, COL28A1, FBXL19, SLC6A12, F11, CDH10, HTRA4, HSD11B1, CDC14C, MBOAT2, SERPINI2, LDAF1, SGPP2, HPR, FST, TNNT1, ANO4, NCCRP1, HTR2C, KCNK12, BAK1, SLC44A4, TKTL2, HGD, OSBPL7, TFF2, COL20A1, SOX4, MAGEA10, PCNX2, SORD, PPARA, CCR10, CST2, KCNJ8, BHLHE41, FMNL2, TRIM46, CYP7A1, FGB, HTR1F, C8orf34, PACSIN1, BAAT, SPEG, RUNDC3A, A1CF, FZD9, ABCC8, GAGE12J, CHN2, XKR6, CDH17, MMP7, NMU, PXMP2, TDRD9, CCL7, CACNG6, GLRB, TFPI, HMGA2, RGSL1, HOXC10, SERPINB4, SOWAHA, CTBP2, B3GNT3, IL17RD, SLC22A25, GULP1, SGCG, HOXD13, PIGR, SRD5A2, RHBDL2, KCNJ4, GRID2IP, LINGO1, EPHX4, LMNB2, CAPG, PTPRN, EPYC, NCMAP, BTD, FAM241B, HMX3, CECR2, PFKP, LGALS7, TNFSF9, CYP4F12, PI3, MELTF, CDHR5, PLBD1, CD24, RGS1, VIT, NEFM, ELFN1, XIRP1, AGRN, ZNF519, ZC3HAV1L, GJB1, INAVA, VXN, COBLL1, GAL, TYRO3, SLC25A36, WFDC3, ADH7, IL4I1, LIF, NLRP2, EVC, GLYCTK, DSG2, N4BP3, MMP14, OR5V1, DHRS1, ZFP57, PAPLN, AMTN, ASCL2, MUC5B, DPP4, ARID3A, RAB25, SRPK3, FBXO41, CLDN18, ANGPTL3, CYP2W1, FBXL2, CELA3A, CXCL1, GABRG3, COX6B2, INHA, LY6D, NTNG1, TSPAN15, YJEFN3, ITGB4, CHI3L2, NUDT7, SLC2A1, GAST, ZNF556, OR7C1, WNK3, RFLNA, ATP1B3, TM4SF1, TCP10L, REN, ADAM12, ALDH3B2, FKBP10, WDR62, HOXA1, CFTR, BOLL, GAP43, ESPN, HS3ST6, GBA3, RORC, ISL1, PLAC1, LRFN1, ZNF860, PCDHB11, PAX3, IL17B, PPP2R3A, LRRC1, RSPH1, USH1G, MFSD6, SLC7A1, TNNI2, PLIN1, KHK, WFDC2, SLC17A1, SGSM1, GRHPR, MST1, DHRS2, ACSM2A, CENPA, CES1, ENTPD5, ABCC6, ABCB5, TMC6, HFM1, PHLDA2, NR1I3, SEMA4A, UROC1, PTHLH, IL2RA, SLC16A12, CALHM3, GRAMD1B, ZDHHC1, AQP10, CYP2C19, FCHO1, MYH15, CYP4A11, C2, ZNF486, SEZ6L2, C3orf52, CLDN2, NTS, BEX2, LGALS7B, DMRT1, CDC45, CBY2, HOXD1, UNC5A, ARX, PCLO, MYBPC2, CTSE, NXPH2, VTCN1, GRIN2D, RAB6B, BICC1, MARCKSL1, MOGAT3, SPINK4, HS6ST3, ALDOB, MACROH2A2, PDE11A, UGT1A9, UPP2, ECHDC2, KCTD17, TPSG1, NEURL1, ASGR2, CDC6, FAM81A, WNT9A, TCP11, CCDC183, KIF5C, KREMEN2, HUNK, PCSK1N, GLYAT, GPRC5A, RXFP4, ADORA2B, MMP1, RGS17, RPS4Y1, HNMT, LRRC56, CTXN1, CCDC158, TRPV6, PSCA, GPT2, GDPD3, MAP7D2, SLC29A2, CFHR4, LPA, S100A14, INHBC, APOA2, GALNT5, IRF6, FLNC, TEAD4, KRABD3, LRP2, BEND3, CIMAP3, HSD17B4, KIRREL2, MNX1, ACSL5, WDHD1, UGT2B4, ARSI, MICAL1, TTK, SAA1, EN2, PROZ, CLYBL, TPM4, APOB, CRACD, CBX6, ENPP1, CDC20, CIB2, ARID3C, EVA1A, TMEM59L, KHDC1, EVC2, PNCK, ZNF320, SLC5A5, RNF183, OPRPN, CACNB3, GFRA1, PGLYRP2, DLX2, PRSS22, ZNF469, DAW1, CHRND, NKAIN1, CENPM, CYP24A1, IGF2BP1, LAMC2, NLRP7, CFAP119, SPDEF, GCGR, POU2AF1, STAC2, CDO1, FABP7, SLC34A2, ALDH1A1, GRIP1, GDPD2, AHSG, APOA1, HSPB3, UGT1A4, AREG, TMT1B, RAD51AP2, CD70, SLC1A5, HPN, SLITRK1, PANX2, KCNK9, UNC13D, NKX3-2, CDHR2, CCNB2, INSL3, ADRB3, RUNDC3B, RAB38, ZBTB16, CYP2D6, NCAPH, VTN, SYT8, ABCB1, SIX4, GAGE1, IGF1, BUB1B, GRAMD2A, LRP8, L1CAM, GDF10, SELENOP, CASP5, GPR35, SLC6A19, ICA1L, IQUB, CLIC3, POSTN, LAMA1, TTYH1, HSD17B6, GPT, ECT2, CYP3A7, DCHS2, SH2D3A, UCN2, COLGALT2, HOXA11, EGFL6, ACADL, DKKL1, PCSK6, PRAMEF4, CLRN2, SDR16C5, CLDN6, GPD1L, RSPH14, UGT1A8, TTC39A, DBN1, ST18, TNFRSF11A, MGST1, ACOT12, CKB, A1BG, C2orf78, GLB1L2, CA12, SSPN, ZNF391, IFNE, SCG2, G6PD, EPN3, GAL3ST3, PKP3, SMARCD3, RAB36, SEMA6A, MYOM1, ERICH4, ASF1B, NEFL, XKR5, RCOR2, CFHR5, S100A2, F13B, ARHGAP11B, SIX2, SULT1B1, TMEM176B, WNT10A, AOX1, FMN1, PGAP4, SLCO2B1, ACMSD, ZNF695, DAO, RAI1, SLC1A7, HADH, MTHFD2, LRRC26, MATN3, DGKI, BMF, PDE9A, SPRR3, DRD2, GAGE2C, CKAP2L, PAQR9, NXNL2, AASS, TMPRSS6, CFH, CYP27A1, SYNPO2L, IRX6, SPDYC, TMEM252, PCDHB8, FIBCD1, SHISAL2A, TFCP2L1, PAK6, CAT, MYO1B, PRELID3A, S100A9, SCN5A, TCTN2, UPK1B, SH2D7, FAM178B, FABP4, SUN3, KIAA1549L, SLC9A2, GUCA1A, TEX15, SELENOM, ADRB2, DMBX1, CNKSR1, BCAS4, SERPINF1, MPV17L, PACRG, PLG, HOATZ, SLC28A1, CBR1, LAMB1, ANKRD13B, FAM90A1, LPO, IL40, STARD10, NPHS2, GABRR1, ESR1, ADGRE3, APOA5, CLEC5A, SLC17A3, PKIB, SLC27A2, ACSL1, CHGA, SARDH, HOXB7, P2RX5, RBP3, CADPS, CCL15, DRP2, ALOX5, CPNE7, BLM, SPINDOC, NLGN1, ARHGEF4, DLK2, MS4A15, AGXT2, PAQR5, NRM, DPYSL5, ELOVL7, CYP2D7, SAPCD2, PDCL2, ATP6V0E2, NUDT11, RDH16, GCNT3, HEPN1, FUT2, CEACAM6, UGT1A3, UGT3A1, GUCA2A, SLC39A4, LECT2, SLC29A4, HILPDA, UPB1, PALMD, SNX32, PF4, ACBD4, ABCA9, PCTP, PBX4, SLC13A1, FOXE1, TCN1, DEPDC1B, CFHR2, LIPG, ZNF525, DUSP26, MCOLN3, PLPP4, DIRAS1, ZNF90, DMGDH, C12orf56, CREB3L1, MPDZ, PLEKHS1, SPINK13, IL11, NTF4, DMRT2, WFDC10B, EPHX2, CRISP2, CCIN, PIPOX, CRYBA2, HOMER3, CYP39A1, ACP3, GAGE2D, CFHR3, GSTA5, BCL2A1, THPO, SPINT1, IGF2BP3, PROM2, GAL3ST4, SLC16A2, DUOXA2, INPP5J, CAPN6, OR2H1, ARMC3, FANCD2, PHGR1, SPOCD1, SLC6A13, CYP4A22, ALKAL1, DBNDD2, MASP2, PAQR8, CENPO, RIBC2, FOXD1, FITM1, SLC27A5, IFNLR1, STXBP5L, UGT1A1, POPDC3, CDS1, CRMP1, KCNS1, REEP2, OOEP, PDZD7, CYP2C18, CALB2, LEPR, TRO, PRSS41, CYP17A1, HHLA2, NEU4, TAF4B, ITIH4, RNF24, KLK1, CATSPER1, PRR11, HTR3A, ST6GAL1, HSD3B2, FUT3, ACAT1, FOLR3, PAH, F3, SMC1B, ZNF14, MOGAT1, TAS2R38, SLC24A2, ANKS4B, MBL2, RNFT2, ABCG5, TMEM213, ARNT2, ENPEP, PNMA1, PIGS, NKPD1, ALX4, ZDHHC13, VIPR1, KIF5A, SLC67A1, CYP19A1, H2AC25, TMEM35A, ACSL6, PGLYRP4, ANKS6, HSD3B1, OXTR, CENPI, C1QTNF9, SIRPD, PLA2G4F, MPP2, COMP, TUBAL3, SIX1, SLC10A1, ASPHD2, KCNQ1, SPMIP5, TMSB4Y, PANK1, PTF1A, TM7SF2, PDIA2, KIF23, FHOD3, DLX4, TEAD2, PLA2G4D, OLIG1, CHST11, CRHR1, C6orf132, RNF145, KRT19, BTN1A1, FBLN7, SULT1C4, FRAS1, SLC6A1, SORBS2, LSAMP, SLC22A1, PRSS1, PKIA, FOXL2NB, SDK2, FGF8, CHRM1, TTBK1, CP, GYS2, UNC93A, OSBPL10, ALX1, LHFPL2, HAAO, CEACAM1, ALDH6A1, CD5L, CRACR2B, CST6, DRD1, PLPP2, TOP2A, ADGRV1, CFAP107, PLPPR5, HACD1, TMSB15B, PCYT1B, PRDM16, SLC30A10, GNGT1, B3GALT2, IL17REL, AP1M2, SIAH3, H2BC26, MEAK7, DMRT3, OLFML2B, HNF4A, HOXC5, GJB3, ABCA6, FRMD5, KIF26B, POLQ, AGR2, TMPRSS13, APCDD1L, ISL2, GDF11, PRSS33, LRRC3, CNGB3, PRR15L, SLC30A8, IL22RA2, LAPTM4B, XDH, PSMA8, IKBKE, AFM, OVOL2, OIT3, PTPN13, CDSN, SPRING1, ITIH2, ASAH2, KCNH3, MMP16, DSG1, SLC8A2, BRSK2, SLC22A7, KY, UGT1A5, TMPRSS4, UHRF1, RASAL1, TTR, SORL1, ERN2, HP, LIME1, TWIST1, CLEC2L, SCG3, CYP1A1, BICD1, FAM177B, IFIT1, ANG, SFTA2, DLL3, EPHA8, A4GNT, NTM, ARL9, PC, SLC26A9, CYP2C9, APOM, TRIP10, IL6R, MOGAT2, STXBP4, MS4A8, HK2, WNT7B, APOF, MSMO1, PPP1R9A, CA5A, SLC22A24, ITIH1, HPSE, PRKCG
Column: Table_1.xlsx-Table_S9-Unnamed_0
Caption: Click here for additional data file

Paper: PMC10017747 (part 1 of 2)
